Paper: PMC7453639
Gene lists read by software from the paper's tables and supplementary files (Rummagene). Names were converted to human gene symbols, whatever the organism studied; row order is not kept.

Column: mic-07-234.nxml--Standard_name_1
Caption: bars represent mutants that lost the [ARG8m] mitochondrial genome (i.e. the genes listed in **Table 4**)  Genes required for maintenance of [ARG8m] mtDNA. The yeast deletion collection was treated as outlined in Fig. 3A, and mutants showing an instable mtDNA phenotype were confirmed by DAPI staining. This table is an excerpt of Table S6. Genes with known functions in arginine biosynthesis or mating and dubious ORFs were excluded from this listMIP1RPO41MRPL17MRPL20MRPL23MRPL27MRPL35MRPL37MRPL49MRPL51MRPS12MRPS16MRPS35MSK1MST1PCP1UGO1OCT1RPP2ASOV1
Genes (13): MRPL17, MRPL20, MRPL23, MRPL27, MRPL35, MRPL37, MRPL49, MRPL51, MRPS12, MRPS16, MRPS35, MST1, RPS6KA5
